Paper: PMC11347454
Source: Rummagene, which extracts columns of genes from supplementary tables. Genes are given as human symbols even where the study used another organism, and not in the table's order.

Column: 12026_2024_Article_9477.nxml-Table_2-Gene
Genes (15): AIRE, CASP10, CTLA4, FAS, FOXP3, IL10RB, LRBA, LYST, MAGT1, RAB27A, SH2D1A, STAT3, STXBP2, XIAP, ZAP70
